Paper: PMC10950700
Gene lists read by software from the paper's tables and supplementary files (Rummagene). Names were converted to human gene symbols, whatever the organism studied; row order is not kept.

Column: main.nxml-Table_2-Superfamily
Genes (14): GSTA2 GSTO2 GSTA3 MGST3 LTC4S GSTM3 GSTM5 GSTA5 GSTA4 GSTM2 GSTT2 GSTM4 MGST2 ALOX5AP
